Paper: PMC1775044
Source: Rummagene, which extracts columns of genes from supplementary tables. Genes are given as human symbols even where the study used another organism, and not in the table's order.

Column: 1471-2202-7-S1-S4.nxml--Symbol_HUGO
Caption: are often also expressed as alternative spliced variants. These proteins are listed in Table **1**  A list of major pre-synaptic proteins in the mammalian synapseSTXBP6AMPHBSNBIN1CADPSCASKCASKIN1CAST1CPLX2DNAJC5Q14183DNM2EPN1HGSITSN1LPHN1PPFIA1APBA1UNC13ASTXBP3NRX1P46459SLC6A2SLC18A3CACNA1APLDNPCLORAB3ADMXL2RPH3ARIMS1RIMBP2SCAMP1SNAP25SNAPAPSTN2SV2ASYN1SYNGR1SYNJ1SYPSYT1SNPHSYNPRSTX1ASTXBP5VAMP1VAT1ATP6V0CNAPA
Genes (47): SYNGR1, SNAP25, SYN1, RAB3A, SLC18A3, CACNA1A, BSN, STXBP6, NAPA, STXBP3, ADGRL1, BLOC1S6, SNAPIN, APBA1, ATP6V0C, SCAMP1, SNPH, HGS, AMPH, ERC2, VAMP1, SYP, SYNPR, DNM2, CASKIN1, EPN1, RPH3A, SV2A, STON2, SYT1, VAT1, BIN1, RIMS1, SYNJ1, UNC13A, PCLO, CASK, CADPS, CPLX2, STX1A, ITSN1, RIMBP2, SLC6A2, DNAJC5, STXBP5, PPFIA1, DMXL2
